Paper: PMC4766650
Gene lists read by software from the paper's tables and supplementary files (Rummagene). Names were converted to human gene symbols, whatever the organism studied; row order is not kept.

Column: 12864_2016_2485_MOESM6_ESM.xlsx-合并-Genesymbol
Genes (1215): AAK1 ABCA1 ABCA13 ABCA5 ABCB7 ABCC9 ABCD2 ABI2 ABITRAM ABLIM1 ABTB1 ACBD5 ACE2 ACOT12 ACOX2 ACSM3 ACTL10 ACY1 ADAM18 ADAM23 ADAM33 ADAMTS13 ADAMTS14 ADAMTS15 ADAMTS7 ADAMTS9 ADAMTSL3 ADCY10 ADCY4 ADGRB3 ADGRG2 ADORA2A AEBP1 AFF2 AFG1L AGAP3 AGBL1 AGPAT4 AGPAT5 AGTPBP1 AHI1 AIG1 AIPL1 AK9 AKAP12 AKIP1 ALDH3B1 ALDH5A1 ALDH6A1 ALG2 AMER3 AMPD1 ANAPC1 ANGPTL3 ANK2 ANKRD13C ANKRD31 ANKRD35 ANKRD6 ANKS1A ANKUB1 ANO3 ANO4 ANO5 AOC1 AP1G1 AP3B2 AP4E1 AP4S1 AQP3 ARAP2 ARFGEF1 ARG1 ARG2 ARHGAP10 ARHGAP18 ARHGAP25 ARHGEF12 ARHGEF17 ARHGEF19 ARHGEF2 ARHGEF26 ARID4A ARID5A ARL4D ARL6IP6 ARMC2 ARMC3 ARPP21 ASB15 ASB7 ASB9 ASCC3 ASH2L ASTE1 ASXL2 ATAD2 ATAD2B ATF7IP2 ATG10 ATG2B ATG4C ATG7 ATL3 ATP1A4 ATP1B4 ATP23 ATP2C1 ATP6V0A4 ATP8A2 ATP8B2 ATP9B ATRNL1 ATXN10 B3GLCT B4GALT3 BACH2 BAIAP2 BANK1 BATF2 BAZ2B BBOF1 BBOX1 BCL3 BCL6 BCL9L BCLAF1 BDP1 BEX5 BRD10 BRD8 BRS3 BZW2 C4BPA CACNA2D2 CAMKK2 CAPN1 CAPN3 CAPN7 CAPRIN1 CARD10 CASP3 CASP8AP2 CBFA2T3 CBX7 CCDC13 CCDC150 CCDC170 CCDC172 CCDC62 CCDC66 CCDC73 CCDC80 CCDC88A CCDC90B CCN6 CCNB1IP1 CCNB2 CCNB3 CCNG1 CCT8 CD109 CD177 CD4 CD44 CD48 CD59 CD79A CD80 CDC40 CDC42EP2 CDC73 CDCA7 CDCP1 CDH13 CDH20 CDH23 CDH7 CDH9 CDHR1 CDK17 CDK3 CDK5RAP2 CDS2 CELA2A CEND1 CEP162 CEP170B CEP295 CEP350 CEP57L1 CEP85L CERT1 CFAP44 CFAP46 CFAP91 CFC1B CHAC1 CHAF1A CHCHD4 CHL1 CHRNB4 CHTF18 CKAP2 CKAP5 CLASP1 CLASP2 CLCC1 CLDN3 CLK1 CLVS2 CMKLR2 CNNM1 CNR1 COG6 COL19A1 COL21A1 COL3A1 COL4A4 COL5A2 COL5A3 COL6A5 COL8A2 COL9A1 COLGALT2 COPB1 COPS2 COPZ1 CORO2B CORO7 COX10 COX6A1 COX6C COXFA4 CPSF6 CRABP1 CRACR2B CRYBA2 CSPG4 CSRNP1 CTNND2 CTPS2 CTTNBP2 CUL1 CUL2 CUL5 CUX1 CWC27 CWF19L1 CWH43 CXCL12 CYFIP2 CYP7A1 DCAF10 DCLK2 DDIT4L DDX19B DDX42 DEF6 DENND1A DENND2B DENND2C DENND4A DESI2 DHX15 DIAPH2 DIAPH3 DIRAS2 DISP3 DLG3 DLG5 DLL3 DMRTC2 DMXL2 DNA2 DNAH10 DNAH6 DNAJC13 DNAJC6 DNMT3B DOCK11 DOCK3 DOK4 DOK7 DOP1A DPP8 DPYSL3 DPYSL4 DRAM2 DRAP1 DSG4 DTX4 DUOX2 DUSP14 DYNC1LI1 DZANK1 E4F1 ECEL1 ECHDC1 ECT2L EEF1B2 EEIG2 EFCC1 EGFL6 EGLN3 EHBP1L1 EHMT2 EIF2S3 EIF4G3 EIF4H ELAPOR2 ELF1 ELFN2 EMC6 EMILIN3 EML5 ENPP6 ENTHD1 ENTPD5 EP300 EPAS1 EPB41 EPB41L2 EPB41L4A EPDR1 EPHA7 EPM2A ERAP1 ERBB4 ERBIN ERCC8 ERI2 ERICH2 ERLEC1 ERMP1 ERO1A EYA2 FAM114A1 FAM114A2 FAM120B FAM135A FAM161A FAM171B FAM184B FAM81A FASTKD2 FBLN1 FBN2 FBXL12 FBXL17 FBXL4 FBXO28 FBXO38 FERMT2 FEZ2 FGFR3 FHDC1 FHL5 FHOD3 FIG4 FKBP14 FKBP15 FKBP8 FLI1 FLT4 FMNL2 FMO4 FN1 FNBP1L FOXC2 FREM3 FRG1 FRMD1 FRMD5 FSIP2 FUNDC1 FUT3 GABRA4 GABRG2 GABRR1 GABRR2 GAL3ST1 GALNT18 GARNL3 GAS2 GAS2L1 GATA2 GATD1 GBF1 GCSAM GEMIN5 GEN1 GIN1 GIT1 GJA8 GJC2 GLP1R GNB2 GNG13 GNL1 GOLGA4 GOLM1 GOLPH3L GPAT2 GPC3 GPR162 GPR61 GPR63 GPR83 GPRIN3 GRIA1 GRID2 GRIK2 GRIP1 GRIP2 GRK3 GRK7 GRM1 GSDME GSK3B GSTA4 GTF2E2 GTF2H1 GTF2I GTPBP10 GTPBP4 GUCY1A1 HACE1 HACL1 HAPLN1 HAUS1 HBS1L HCFC1 HDAC2 HEATR1 HEATR5B HECTD1 HECTD4 HENMT1 HEY2 HFM1 HGH1 HHLA2 HK2 HMGCS1 HNF1A HOXB5 HOXC13 HS3ST5 HS6ST1 HSF2 HSPA14 HSPA4L HSPBP1 HTR4 HYAL2 IFFO2 IFNGR1 IFT20 IFT52 IGF1R IGF2BP3 IGFN1 IGHMBP2 IGSF1 IGSF9B IHO1 IL18 IL18RAP IL1RAP IL1RAPL1 IL2 IL20RA IL31RA IL9R ILF3 INPP1 INPP5A INTS1 INTS2 INTS4 IP6K2 IPO8 IQCF1 IQCF6 IQSEC2 IRAG1 IRAK4 IRF7 ISCA1 ITGA1 ITGA2 ITGA6 ITGA8 ITGB1 ITGB2 ITGB6 ITPR1 ITPR2 ITPRID1 ITSN2 JADE1 JAK2 JMJD1C JMJD8 KBTBD2 KBTBD8 KCNF1 KCNIP1 KCNK10 KCNN1 KCNQ5 KCNV2 KCTD18 KDM1B KDM5C KIAA0319 KIAA0586 KIDINS220 KIF14 KIF21A KIF4A KLHL18 KLHL2 KLHL25 KLHL26 KLHL32 KMT5B KNDC1 KPNA3 KRT5 KSR2 L3MBTL3 LAGE3 LAMP2 LAPTM4A LAS1L LDLRAD4 LEO1 LGALS12 LGALS3 LGR4 LGR6 LHFPL4 LIN28B LMBRD1 LMBRD2 LNP1 LOXHD1 LRIT1 LRP11 LRP6 LRRC28 LRRC31 LRRC37A LRRC40 LRRCC1 LSM11 LTBP3 LYRM2 LZTR1 MAGED1 MAGED2 MAGI2 MAGI3 MAGT1 MAML3 MAMLD1 MAN1C1 MAN2A1 MAP2K7 MAP3K15 MAP3K7 MAP4K3 MAPK10 MAPK4 MARVELD3 MASP1 MAT1A MAT2B MBD3 MCCC1 MCHR2 MCOLN2 MCTS1 MDGA1 MDM4 MDN1 MEAK7 MED12L MED14 MED16 MEI4 MEP1A METAP2 METTL13 METTL24 MFAP3L MGAT4A MGST2 MICALL1 MIPOL1 MIX23 MMP14 MMP2 MMP26 MMS22L MORF4L2 MORN5 MOSPD3 MOV10L1 MOXD1 MPP7 MPPE1 MRAP2 MRM3 MROH7 MRPL30 MSH4 MSRB2 MSS51 MTF2 MTIF3 MTMR1 MTMR10 MTREX MTX1 MTX2 MUC16 MYH1 MYH14 MYL4 MYO1C MYO5A MYO5B MYO5C MYO6 MYO7B MYOM1 N4BP2 NAA16 NAA25 NAA30 NAALAD2 NCAPH2 NCOA7 NDEL1 NDUFA11 NDUFS8 NELL1 NF1 NFAT5 NFATC1 NFX1 NFXL1 NHERF2 NHERF4 NHLRC1 NHLRC2 NID2 NIF3L1 NIT2 NLRP3 NLRX1 NOL8 NOS2 NOX4 NPC1 NPHS2 NPY5R NR2C1 NR2E1 NRDC NRIP1 NRP1 NSD1 NSUN3 NT5C2 NT5DC1 NT5E NUDT2 NUP155 NUP205 NUP43 NUP50 NUS1 NUSAP1 NYAP2 OCA2 ODAD2 OFD1 ONECUT1 ORC5 OSBPL5 OSBPL6 OSBPL8 OTUD1 OTUD4 OTUD7A OTULIN OVCH1 OVCH2 OXNAD1 P2RX2 PABPC4 PACSIN2 PANX2 PARP2 PARP3 PARP8 PAX6 PCDH19 PCDHA4 PCDHB10 PCDHGC3 PCNX3 PCSK5 PCSK6 PCYT1B PDE3B PDE8B PDK1 PDK3 PDLIM1 PDLIM3 PDSS2 PDZD11 PDZD4 PDZK1 PER1 PEX12 PEX19 PEX7 PGAP1 PGLYRP1 PGM2L1 PGM3 PGM5 PHACTR2 PHF2 PHF8 PHLPP1 PHLPP2 PHRF1 PHTF1 PHTF2 PI4KA PI4KB PICK1 PIK3C2A PIK3CB PIK3CD PIN4 PKD1 PKD2L2 PKHD1 PKHD1L1 PKN1 PKN3 PLA2G4A PLA2G6 PLCB2 PLCB4 PLCD1 PLCD4 PLCG2 PLD1 PLEKHG7 PLK2 PLPP2 PLSCR4 PLXNB1 PLXNB3 PM20D1 PMM1 PNPLA2 POC1B POC5 PODXL2 POGLUT3 POLR2C POPDC3 PPEF2 PPFIA4 PPHLN1 PPIL4 PPP1R11 PPP1R14C PPP1R17 PPP1R21 PPP2R5D PPP6R1 PQBP1 PRDM13 PRKD3 PRKN PROSER2 PROX1 PRPF18 PRPF40B PRPH2 PRR5L PRRC1 PSD3 PSMA1 PSMA8 PSMC6 PSMD6 PSTPIP2 PTGR3 PTOV1 PTP4A2 PTPN14 PTPN22 PTPN3 PTTG1 PTX3 PUM3 QRICH2 QTGAL RABGEF1 RAD51B RAD54B RANBP10 RANBP3L RAP1B RAPH1 RASA4 RASGEF1A RASL10A RASL11A RB1 RBBP7 RBFOX1 RBM10 RBM25 RBM47 RBM5 RCC1 RCSD1 RECQL4 RELCH REPS1 REV1 RFC1 RFC5 RFWD3 RFX6 RFX7 RGS17 RGS18 RHBDF1 RHBDL2 RHOT1 RHOT2 RHPN1 RIBC2 RIDA RILPL1 RIMBP2 RIN3 RIOK2 RIPK1 RIPK3 RIPPLY3 RNASE10 RNF121 RNF122 RNF130 RNF180 RNF213 RNF217 RNF224 RNF39 RNF40 RNF44 ROBO1 ROCK1 ROCK2 ROS1 RP9 RPF2 RPL29 RPP38 RPS6KA3 RPUSD3 RRP15 RRP9 RSPO3 RSRC1 RUNDC3B RUNX2 RXFP1 RYR2 SAAL1 SAMD4A SAMD5 SAV1 SAXO6 SBF1 SCAF8 SCAMP1 SCD5 SCML4 SCN5A SCN7A SCO2 SCUBE1 SCYL1 SDAD1 SDCBP2 SEC14L3 SEC61A2 SEC63 SEL1L2 SELENOW SEMA3F SEMA5B SENP6 SERAC1 SERPINC1 SF3B1 SFI1 SGO2 SGPP2 SH3BGRL2 SH3BP2 SH3D19 SH3GL1 SH3KBP1 SH3TC1 SHOC2 SHROOM3 SHROOM4 SIPA1L1 SKOR1 SLC10A1 SLC10A2 SLC13A2 SLC13A3 SLC15A2 SLC16A1 SLC16A8 SLC1A2 SLC1A7 SLC22A10 SLC22A2 SLC22A3 SLC25A22 SLC25A38 SLC25A48 SLC26A7 SLC27A2 SLC2A12 SLC2A7 SLC2A8 SLC33A1 SLC33A2 SLC34A3 SLC35E4 SLC35F1 SLC36A2 SLC36A3 SLC36A4 SLC38A9 SLC39A11 SLC4A8 SLC5A12 SLC6A14 SLC9A1 SLCO3A1 SLCO4C1 SLF1 SLIT2 SLU7 SMAD2 SMAP1 SMARCA1 SMARCA2 SMARCAD1 SMC3 SMC4 SMCHD1 SMLR1 SMPD4 SMURF1 SNAP91 SNED1 SNRNP25 SNX14 SNX5 SNX9 SOCS5 SOHLH1 SORBS2 SORBS3 SOX9 SPACA1 SPAG1 SPAG17 SPART SPEF1 SPEF2 SPIN1 SPINK4 SPINK9 SPOCK3 SPRR2E SPTY2D1 SRD5A3 SRGAP1 SRP54 SRPX2 SRSF12 SRSF9 SS18 SSR4 ST13 ST8SIA4 STAC3 STARD4 STARD9 STK24 STK31 STK32C STK38 STRIP2 STT3B STX11 STX18 STX7 STXBP5 SUCLG1 SULT1C2 SUSD1 SVEP1 SYCP1 SYNE1 SYNPO2L SYT16 SYT7 SYTL5 TAF1D TAF4B TALDO1 TANC1 TASP1 TATDN3 TAX1BP1 TBC1D19 TBC1D5 TBC1D9 TBPL1 TBX2 TBX4 TCF21 TCF4 TCIRG1 TCL1B TCP11L1 TDP2 TECPR1 TECPR2 TENM3 TENM4 TENT2 TFB1M TGFBRAP1 TGM7 THG1L THSD4 THSD7B TIE1 TIMM23 TIMP1 TJP2 TLL2 TLN2 TM9SF3 TMED3 TMEM106A TMEM126B TMEM177 TMEM181 TMEM200A TMEM201 TMEM204 TMEM213 TMEM232 TMEM43 TMEM74 TMEM9 TMOD3 TMPRSS11F TMX1 TMX3 TNFAIP1 TNFRSF4 TNK2 TNNT2 TNPO1 TREX1 TRIM42 TRIM55 TRIM8 TRIML2 TRMT11 TRMT6 TRPM1 TRPM2 TRPM7 TRPV3 TRPV4 TSC2 TSC22D3 TSTD3P TTC19 TTC27 TTC28 TTC31 TTC5 TTC7B TTI1 TUBA8 TUBB6 TUBE1 TULP1 TXNRD1 U2SURP UBA6 UBAC2 UBE2J1 UBQLN3 UBR1 UBR7 UBXN8 UCHL3 ULK1 UNC13C UNC80 UPF2 UPK1B USF2 USH1G USP25 USP26 USP30 USP33 USP40 USP44 USP47 UTP6 VASH1 VCF1 VEPH1 VGLL4 VMA21 VPS18 VPS36 VPS4A VWA5A WASF1 WASF3 WDFY4 WDR12 WDR17 WDR24 WDR27 WDR43 WDR7 WDR91 WNK3 WNK4 WNT3A WNT4 XPNPEP2 XPO6 XPO7 XRCC3 YEATS2 ZBP1 ZBTB12 ZBTB37 ZBTB7C ZC3H12D ZC3H13 ZC3H3 ZCWPW2 ZDHHC17 ZFAND4 ZFAND5 ZFAND6 ZFC3H1 ZFP69B ZFYVE26 ZNF12 ZNF142 ZNF197 ZNF33B ZNF510 ZNF622 ZNF624 ZNF630 ZNF644 ZNF672 ZNF696 ZNF777 ZNF804B ZNF827 ZP2 ZRANB3 ZRSR2 ZSCAN23 ZSCAN31 ZSWIM4

Column: 12864_2016_2485_MOESM8_ESM.xlsx-Genes-gene_name
Genes (211): ABCB7 ACE2 ADAM23 ADCY4 ADGRG2 AFF2 AIPL1 AKIP1 ANO4 ARAP2 ARHGAP10 ARHGAP25 ARHGEF2 ARHGEF26 ARL4D ARPP21 ASB7 ASB9 ATP1B4 ATP6V0A4 BATF2 BCL3 BCLAF1 BRS3 CACNA2D2 CARD10 CCN6 CCNB1IP1 CCNB3 CD48 CDH20 CDH7 CDH9 CDS2 CEP162 CHAF1A CLK1 CLVS2 CMKLR2 CNR1 COL5A3 COPB1 COPZ1 COX10 CTPS2 DDIT4L DDX42 DENND2B DENND4A DESI2 DIAPH2 DLG3 DMRTC2 DNAH6 DNMT3B DOCK11 DOP1A DPYSL3 DUOX2 DYNC1LI1 EGFL6 EHBP1L1 ENPP6 EP300 EPHA7 ERLEC1 FAM114A2 FASTKD2 FBLN1 FHDC1 FHL5 FHOD3 FLI1 FOXC2 FUNDC1 GABRG2 GATA2 GPC3 GPR83 GRID2 GRK3 GSDME GSK3B GTF2E2 GTF2I HAUS1 HCFC1 HEY2 HOXB5 HOXC13 HYAL2 IGSF1 IL1RAPL1 IL2 IL31RA ILF3 IQSEC2 IRAK4 ITGA1 ITPR2 JADE1 KDM5C KIF4A KPNA3 LAGE3 LAMP2 LAPTM4A LAS1L LGR4 MAGED1 MAGT1 MAMLD1 MAT1A MCTS1 MED14 MGAT4A MORF4L2 MOXD1 MPPE1 MSRB2 MTIF3 MTMR1 NDUFA11 NFAT5 NT5C2 NUP205 OFD1 OVCH2 PARP2 PCDH19 PDK3 PGM3 PHF2 PHF8 PIN4 PLCB4 PLCD4 PLEKHG7 PLSCR4 PLXNB3 POPDC3 PPEF2 PPFIA4 PPP2R5D PQBP1 PRDM13 PROX1 PTGR3 PTPN22 PTTG1 RAD51B RAD54B RASA4 RASL11A RBBP7 RBM10 RFX6 RIPK3 RNF180 RNF213 RNF39 SAAL1 SAMD4A SCD5 SCN7A SEC14L3 SELENOW SEMA5B SH3GL1 SH3KBP1 SHROOM4 SIPA1L1 SKOR1 SLC26A7 SLC2A12 SLC6A14 SLCO3A1 SMARCA1 SMCHD1 SPART SRPX2 SRSF9 SSR4 STAC3 STK24 SYNE1 SYTL5 TAX1BP1 TBX2 TBX4 TGM7 THSD4 TIE1 TIMP1 TLL2 TMEM126B TMEM181 TMX3 TSC22D3 UBA6 USP25 USP26 UTP6 VMA21 VPS18 VPS4A WNK3 WNT4 XPNPEP2 ZNF630 ZRSR2

Column: 12864_2016_2485_MOESM7_ESM.xlsx-Genes-gene_name
Genes (758): AAK1 ABCA1 ABCA13 ABCA5 ABCC9 ABCD2 ABI2 ABITRAM ABLIM1 ACBD5 ACOT12 ACOX2 ACSM3 ACY1 ADAM18 ADAM33 ADAMTS13 ADAMTS14 ADAMTS15 ADAMTS7 ADAMTS9 ADCY10 ADGRB3 ADORA2A AEBP1 AGAP3 AGBL1 AGPAT5 AGTPBP1 AHI1 AKAP12 ALDH3B1 ALDH5A1 ALDH6A1 ALG2 AMER3 AMPD1 ANAPC1 ANGPTL3 ANKRD13C ANKRD6 ANKS1A ANO5 AP1G1 AP3B2 AP4E1 AQP3 ARFGEF1 ARG1 ARG2 ARHGAP18 ARHGEF12 ARHGEF17 ARHGEF19 ARID4A ASB15 ASH2L ASTE1 ASXL2 ATAD2 ATF7IP2 ATG10 ATG2B ATG7 ATP1A4 ATP23 ATP2C1 ATP8A2 ATP8B2 ATP9B ATRNL1 ATXN10 B3GLCT B4GALT3 BAIAP2 BANK1 BAZ2B BBOX1 BCL6 BCL9L BDP1 BRD8 BZW2 C4BPA CAMKK2 CAPN1 CAPN3 CAPN7 CAPRIN1 CASP3 CASP8AP2 CBFA2T3 CBX7 CCDC80 CCDC88A CCNB2 CCNG1 CCT8 CD177 CD4 CD44 CD59 CD79A CD80 CDC40 CDC42EP2 CDC73 CDCA7 CDH13 CDH23 CDHR1 CDK17 CDK3 CDK5RAP2 CELA2A CEP57L1 CERT1 CFC1B CHAC1 CHCHD4 CHL1 CHRNB4 CHTF18 CKAP2 CKAP5 CLASP1 CLASP2 CLDN3 CNNM1 COG6 COL19A1 COL21A1 COL3A1 COL4A4 COL5A2 COL6A5 COL8A2 COL9A1 COLGALT2 COPS2 CORO2B CORO7 COX6A1 COX6C COXFA4 CPSF6 CRABP1 CRACR2B CRYBA2 CSPG4 CSRNP1 CTNND2 CTTNBP2 CUL1 CUL2 CUL5 CUX1 CWC27 CWF19L1 CWH43 CXCL12 CYFIP2 CYP7A1 DCAF10 DCLK2 DDX19B DENND1A DHX15 DIAPH3 DIRAS2 DISP3 DLG5 DLL3 DNA2 DNAJC6 DOCK3 DOK4 DOK7 DPP8 DPYSL4 DRAM2 DRAP1 DSG4 DTX4 DUSP14 E4F1 ECEL1 ECT2L EEF1B2 EGLN3 EHMT2 EIF2S3 EIF4G3 EIF4H ELF1 ELFN2 ENTPD5 EPAS1 EPB41 EPB41L2 EPB41L4A EPDR1 EPM2A ERAP1 ERBB4 ERBIN ERCC8 ERMP1 ERO1A EYA2 FAM120B FAM161A FBN2 FBXL12 FERMT2 FEZ2 FGFR3 FKBP14 FKBP15 FKBP8 FLT4 FMNL2 FMO4 FN1 FNBP1L FREM3 FRG1 FRMD5 FUT3 GABRA4 GABRR1 GABRR2 GAL3ST1 GALNT18 GARNL3 GAS2 GAS2L1 GBF1 GEMIN5 GEN1 GIN1 GIT1 GJA8 GJC2 GLP1R GNB2 GNG13 GNL1 GOLGA4 GPAT2 GPR61 GPR63 GRIA1 GRIP1 GRIP2 GRK7 GRM1 GSTA4 GTF2H1 GTPBP10 GTPBP4 GUCY1A1 HACE1 HACL1 HAPLN1 HBS1L HDAC2 HEATR1 HECTD1 HECTD4 HENMT1 HGH1 HHLA2 HK2 HMGCS1 HNF1A HS3ST5 HS6ST1 HSF2 HSPA14 HSPA4L HSPBP1 HTR4 IFNGR1 IFT20 IFT52 IGF1R IGF2BP3 IGFN1 IGHMBP2 IL18 IL18RAP IL1RAP IL9R INPP1 INPP5A INTS1 INTS4 IP6K2 IPO8 IRAG1 IRF7 ISCA1 ITGA2 ITGA6 ITGB1 ITGB2 ITGB6 ITPR1 ITSN2 JAK2 JMJD1C KCNF1 KCNIP1 KCNK10 KCNN1 KCNQ5 KCNV2 KCTD18 KDM1B KIAA0319 KIAA0586 KIDINS220 KIF14 KIF21A KLHL2 KMT5B KNDC1 KRT5 KSR2 L3MBTL3 LDLRAD4 LEO1 LGALS12 LGALS3 LIN28B LMBRD1 LRIT1 LRP6 LRRCC1 LSM11 LZTR1 MAGI3 MAML3 MAN1C1 MAN2A1 MAP2K7 MAP3K7 MAP4K3 MAPK10 MAPK4 MARVELD3 MASP1 MBD3 MCCC1 MCOLN2 MDGA1 MDM4 MDN1 MED16 MEP1A METAP2 MGST2 MMP14 MMP2 MMP26 MMS22L MOSPD3 MOV10L1 MPP7 MRAP2 MRM3 MSH4 MSS51 MTF2 MTREX MTX1 MTX2 MUC16 MYH14 MYL4 MYO1C MYO5A MYO6 NAA16 NAALAD2 NCAPH2 NCOA7 NDEL1 NDUFS8 NELL1 NF1 NFATC1 NFX1 NHERF2 NHERF4 NHLRC1 NID2 NIF3L1 NIT2 NLRP3 NLRX1 NOL8 NOS2 NPC1 NPHS2 NR2C1 NR2E1 NRDC NRIP1 NRP1 NSD1 NT5E NUDT2 NUP155 NUP50 NUS1 NUSAP1 NYAP2 OCA2 ONECUT1 ORC5 OSBPL5 OSBPL6 OSBPL8 OTUD4 OTUD7A OVCH1 PABPC4 PACSIN2 PANX2 PARP3 PAX6 PCDHA4 PCDHB10 PCDHGC3 PCSK5 PCSK6 PDE3B PDE8B PDK1 PDLIM1 PDLIM3 PDSS2 PDZK1 PER1 PEX12 PEX19 PEX7 PGAP1 PGLYRP1 PGM2L1 PGM5 PHLPP1 PHLPP2 PHRF1 PHTF1 PHTF2 PI4KA PI4KB PICK1 PIK3C2A PIK3CB PIK3CD PKD1 PKD2L2 PKHD1 PKHD1L1 PKN1 PKN3 PLA2G4A PLA2G6 PLCB2 PLCD1 PLCG2 PLD1 PLK2 PLPP2 PLXNB1 PM20D1 PMM1 PNPLA2 POC1B POC5 PODXL2 POGLUT3 POLR2C PPIL4 PPP1R14C PPP1R17 PPP6R1 PRKD3 PRPF18 PRPF40B PRPH2 PSD3 PSMA1 PSMA8 PSMC6 PSMD6 PTOV1 PTPN14 PTPN3 PTX3 RABGEF1 RANBP10 RANBP3L RAP1B RAPH1 RASGEF1A RASL10A RB1 RBFOX1 RBM25 RBM5 RCC1 RCSD1 RECQL4 REPS1 REV1 RFC1 RFC5 RFWD3 RFX7 RGS17 RGS18 RHBDF1 RHBDL2 RHOT1 RHOT2 RHPN1 RIDA RILPL1 RIMBP2 RIN3 RIPK1 RNF130 RNF217 RNF40 ROBO1 ROCK1 ROCK2 ROS1 RP9 RPL29 RPP38 RRP9 RSPO3 RSRC1 RUNX2 RXFP1 RYR2 SAV1 SAXO6 SBF1 SCAMP1 SCML4 SCN5A SCO2 SCUBE1 SCYL1 SDAD1 SDCBP2 SEC61A2 SEC63 SEMA3F SENP6 SEPTIN7 SERAC1 SERPINC1 SF3B1 SFI1 SGPP2 SH3BP2 SH3D19 SH3TC1 SHOC2 SHROOM3 SLC10A1 SLC10A2 SLC13A3 SLC15A2 SLC16A1 SLC16A8 SLC1A2 SLC1A7 SLC25A22 SLC25A38 SLC25A48 SLC27A2 SLC2A7 SLC2A8 SLC33A1 SLC33A2 SLC35F1 SLC36A2 SLC36A4 SLC38A9 SLC39A11 SLC4A8 SLC5A12 SLC9A1 SLCO4C1 SLIT2 SLU7 SMAD2 SMAP1 SMARCA2 SMC3 SMC4 SMPD4 SMURF1 SNAP91 SNED1 SNRNP25 SNX14 SNX5 SNX9 SOCS5 SOHLH1 SORBS2 SORBS3 SOX9 SPAG1 SPEF1 SPEF2 SPINK9 SPOCK3 SPRR2E SPTY2D1 SRD5A3 SRGAP1 SRP54 SRSF12 SS18 ST13 ST8SIA4 STARD4 STARD9 STK38 STRIP2 STT3B STX11 STX18 STX7 STXBP5 SUCLG1 SULT1C2 SVEP1 SYCP1 TAF1D TAF4B TALDO1 TANC1 TASP1 TBPL1 TCF4 TCIRG1 TDP2 TECPR1 TENM3 TENM4 TENT2 TFB1M TGFBRAP1 THG1L TIMM23 TJP2 TLN2 TMED3 TMEM106A TMEM204 TMEM74 TMEM9 TMPRSS11F TMX1 TNFAIP1 TNFRSF4 TNK2 TNNT2 TNPO1 TREX1 TRIM55 TRIM8 TRIML2 TRMT11 TRMT6 TRPM1 TRPM2 TRPM7 TRPV3 TSC2 TTC19 TTC27 TTC28 TTC5 TTI1 TUBA8 TUBB6 TUBE1 TULP1 TXNRD1 U2SURP UBR1 UBR7 UBXN8 UCHL3 ULK1 UNC13C UNC80 UPF2 UPK1B USF2 USH1G USP30 USP33 USP40 USP44 USP47 VASH1 VGLL4 VPS36 WASF1 WASF3 WDR12 WDR24 WNK4 WNT3A XPO6 XPO7 XRCC3 YEATS2 ZBP1 ZBTB12 ZBTB37 ZC3H12D ZC3H3 ZDHHC17 ZFAND5 ZFAND6 ZFC3H1 ZFYVE26 ZNF12 ZNF142 ZNF197 ZNF33B ZNF510 ZNF622 ZNF624 ZNF644 ZNF672 ZNF696 ZNF777 ZNF827 ZP2 ZRANB3 ZSCAN23 ZSCAN31

Column: 12864_2016_2485_MOESM11_ESM.xls-The_interactions_between_genes-Source
Genes (81): ADCY10 ADCY4 AMPD1 ARG1 ARG2 CD44 CHRNB4 CNR1 COL21A1 COL3A1 COL4A4 COL5A2 COL5A3 CTPS2 CUL1 CUL2 DUSP14 EGLN3 ENTPD5 EP300 EPAS1 ERBB4 FLT4 FN1 GNB2 GNG13 GSK3B GUCY1A1 HK2 IFNGR1 IGF1R IL18 IL1RAP IL2 IL20RA IL9R INPP1 INPP5A IRAG1 IRAK4 ITGB2 ITPR1 ITPR2 JAK2 MAP2K7 MAP3K7 MAPK10 MTMR1 NOS2 PDE3B PDE8B PI4KA PI4KB PIK3C2A PIK3CB PIK3CD PLA2G4A PLA2G6 PLCB2 PLCB4 PLCD1 PLCD4 PLCG2 PLD1 PLPP2 PLXNB1 PLXNB3 PNPLA2 POLR2C RAP1B RIPK1 SGPP2 SH3BP2 SH3GL1 SH3KBP1 SMAD2 SMPD4 SMURF1 SOCS5 TLN2 ZBP1

Column: 12864_2016_2485_MOESM11_ESM.xls-The_interactions_between_genes-Target
Genes (72): ACY1 ADCY10 ADCY4 AMPD1 ARG1 ARHGEF12 CD44 CDS2 ENPP6 ENTPD5 EP300 EPAS1 ERBB4 FGFR3 GNB2 GNG13 GRIA1 GSK3B HK2 IFNGR1 IGF1R IL18 IL18RAP IL20RA IL9R INPP1 INPP5A IRAK4 IRF7 ITGA1 ITGA2 ITGA6 ITGB1 ITGB2 ITGB6 ITPR1 ITPR2 JAK2 MAP2K7 MAP3K7 MAPK10 NFAT5 NFATC1 NOS2 NT5C2 NT5E NUDT2 PDE3B PDE8B PDK1 PER1 PI4KA PI4KB PIK3C2A PIK3CB PIK3CD PLA2G4A PLA2G6 PLCB2 PLCB4 PLCD1 PLCD4 PLCG2 PLD1 PLPP2 PMM1 POLR2C RIPK1 RIPK3 SMAD2 SMPD4 TIMP1

Column: 12864_2016_2485_MOESM11_ESM.xls-Genes-Genesymbol
Genes (104): ACY1 ADCY10 ADCY4 AMPD1 ARG1 ARG2 ARHGEF12 CD44 CDS2 CHRNB4 CNR1 COL21A1 COL3A1 COL4A4 COL5A2 COL5A3 CTPS2 CUL1 CUL2 DUSP14 EGLN3 ENPP6 ENTPD5 EP300 EPAS1 ERBB4 FGFR3 FLT4 FN1 GNB2 GNG13 GRIA1 GSK3B GUCY1A1 HK2 IFNGR1 IGF1R IL18 IL18RAP IL1RAP IL2 IL20RA IL9R INPP1 INPP5A IRAG1 IRAK4 IRF7 ITGA1 ITGA2 ITGA6 ITGB1 ITGB2 ITGB6 ITPR1 ITPR2 JAK2 MAP2K7 MAP3K7 MAPK10 MTMR1 NFAT5 NFATC1 NOS2 NT5C2 NT5E NUDT2 PDE3B PDE8B PDK1 PER1 PI4KA PI4KB PIK3C2A PIK3CB PIK3CD PLA2G4A PLA2G6 PLCB2 PLCB4 PLCD1 PLCD4 PLCG2 PLD1 PLPP2 PLXNB1 PLXNB3 PMM1 PNPLA2 POLR2C RAP1B RIPK1 RIPK3 SGPP2 SH3BP2 SH3GL1 SH3KBP1 SMAD2 SMPD4 SMURF1 SOCS5 TIMP1 TLN2 ZBP1

Column: 12864_2016_2485_MOESM9_ESM.xlsx-Genes-gene_name
Genes (303): ABCA1 ABCA13 ABCA5 ABCC9 ABCD2 ABI2 ABLIM1 ACOT12 ACOX2 ACSM3 ACY1 ADCY10 ADORA2A AGAP3 ALDH3B1 ALDH5A1 ALDH6A1 ALG2 AMPD1 ANAPC1 AP1G1 AP3B2 AP4E1 AP4S1 AQP3 ARG1 ARG2 ARHGEF12 ATG7 ATP1A4 B3GLCT B4GALT3 BAIAP2 BBOX1 BCL6 C4BPA CAMKK2 CAPN1 CASP3 CCNB2 CCNG1 CD4 CD44 CD59 CD79A CD80 CDC40 CELA2A CHRNB4 CLDN3 COL21A1 COL3A1 COL4A4 COL5A2 COL9A1 COLGALT2 COX6A1 COX6C COXFA4 CPSF6 CUL1 CUL2 CUL5 CXCL12 CYFIP2 CYP7A1 DHX15 DIAPH3 DLL3 DNA2 DNAJC6 DTX4 DUSP14 EGLN3 EHMT2 EIF2S3 EIF4G3 ENTPD5 EPAS1 EPB41 EPB41L2 ERBB4 ERBIN ERCC8 ERO1A FGFR3 FLT4 FMO4 FN1 FRMD1 FUT3 GABRA4 GABRR1 GABRR2 GAL3ST1 GALNT18 GEMIN5 GIT1 GLP1R GNB2 GNG13 GOLPH3L GPAT2 GRIA1 GRK7 GRM1 GSTA4 GTF2H1 GTPBP4 GUCY1A1 HACL1 HBS1L HDAC2 HEATR1 HK2 HMGCS1 HNF1A HS3ST5 HS6ST1 HSPA4L HSPBP1 HTR4 IFNGR1 IGF1R IL18 IL18RAP IL1RAP IL20RA IL9R INPP1 INPP5A IRAG1 IRF7 ITGA2 ITGA6 ITGB1 ITGB2 ITGB6 ITPR1 JAK2 JMJD1C KCNK10 KCNN1 KCNQ5 KIDINS220 KMT5B LMBRD1 LRP6 MAGI3 MAML3 MAN1C1 MAN2A1 MAP2K7 MAP3K7 MAP4K3 MAPK10 MASP1 MCCC1 MCHR2 MDM4 MDN1 MEP1A MGST2 MMP14 MMP2 MRPL30 MTREX MYH1 MYH14 NDUFS8 NF1 NFATC1 NHERF2 NHLRC1 NIT2 NLRP3 NLRX1 NOS2 NPC1 NRP1 NSD1 NT5E NUDT2 NUP155 NUP50 ONECUT1 ORC5 PABPC4 PARP3 PAX6 PDE3B PDE8B PDK1 PDSS2 PER1 PEX12 PEX19 PEX7 PGAP1 PGM2L1 PHLPP1 PHLPP2 PI4KA PI4KB PIK3C2A PIK3CB PIK3CD PKN1 PKN3 PLA2G4A PLA2G6 PLCB2 PLCD1 PLCG2 PLD1 PLPP2 PLXNB1 PMM1 PNPLA2 POLR2C PPP1R17 PRPF18 PRPF40B PRPH2 PSD3 PSMA1 PSMA8 PSMC6 PSMD6 RAP1B RB1 RBM25 REV1 RFC1 RFC5 RIOK2 RIPK1 ROBO1 ROCK1 ROCK2 RPL29 RPP38 RUNX2 RXFP1 RYR2 SAV1 SEC61A2 SEC63 SEMA3F SERPINC1 SF3B1 SGPP2 SH3BP2 SLC10A1 SLC10A2 SLC1A2 SLC1A7 SLC27A2 SLC33A1 SLC9A1 SLIT2 SLU7 SMAD2 SMAP1 SMC3 SMPD4 SMURF1 SOCS5 SRD5A3 SRGAP1 SRP54 SS18 STT3B STX11 STX18 STX7 SUCLG1 TAF4B TALDO1 TBPL1 TCIRG1 TCL1B TJP2 TLN2 TNFRSF4 TNNT2 TREX1 TRPM7 TSC2 TUBA8 TUBB6 TXNRD1 U2SURP ULK1 UNC13C UPF2 VPS36 WASF1 WASF3 WDR43 WNT3A XRCC3 ZBP1

Column: 12864_2016_2485_MOESM10_ESM.xlsx-Genes-gene_name
Genes (79): ABCB7 ACE2 ADCY4 ARAP2 ARHGAP10 ARHGEF2 ARHGEF26 ATP1B4 ATP6V0A4 BRS3 CACNA2D2 CCNB3 CD48 CDS2 CLK1 CNR1 COL5A3 COX10 CTPS2 DDX42 DIAPH2 DLG3 DNMT3B DYNC1LI1 ENPP6 EP300 EPHA7 ERLEC1 FLI1 GABRG2 GPC3 GPR83 GRID2 GRK3 GSK3B GTF2E2 GTF2I HCFC1 HYAL2 IL2 IQSEC2 IRAK4 ITGA1 ITPR2 LAMP2 LAPTM4A MAGED1 MAT1A MGAT4A MTMR1 NDUFA11 NFAT5 NT5C2 NUP205 PARP2 PGM3 PLCB4 PLCD4 PLXNB3 PPP2R5D PQBP1 PTTG1 RAD51B RAD54B RIPK3 SCD5 SEMA5B SH3GL1 SH3KBP1 SLC26A7 SRSF9 SSR4 TIMP1 UBA6 UBQLN3 UTP6 VPS4A WNT4 XPNPEP2
